Paper: PMC2664523
Source: Rummagene, which extracts columns of genes from supplementary tables. Genes are given as human symbols even where the study used another organism, and not in the table's order.

Column: v1.xml-Table_2-Gene
Genes (6): CDKN2A, CLDN5, FOXE1, NPTX2, SPARC, TFPI2
